Paper: PMC13609483
Gene lists read by software from the paper's tables and supplementary files (Rummagene). Names were converted to human gene symbols, whatever the organism studied; row order is not kept.

Column: elife-110584-supp2.xlsx-DEG_Day_1-hgnc
Genes (183): ABCA12 ABCC9 ABL1 ADAMTS2 ANKFN1 ANKRD10 ANKS1B ARHGAP10 ARHGAP18 ARHGAP22 ARHGEF12 ARHGEF18 ARRDC3 ATG7 ATRNL1 ATRX B3GAT1 BCAS3 BICD1 BRD8 BTG1 C4A CADM1 CAMKMT CAMSAP2 CASKIN1 CBFB CCNL1 CCNY CDH4 CEBPD CELF2 CGN CHD9 CHRNA1 CIP2A CIRBP CLIP4 CLMP CLTC COL13A1 COL27A1 CPD CSMD3 CSNK1G1 CTNNAL1 DDX5 DIP2C DOCK8 DOK4 DTNB EDIL3 EML6 ETNK1 FBXO25 FCHO2 FGFR2 FGL2 FILIP1L FLNA FNDC3B FOSB FOXP1 FTL GAB1 GLG1 GLI2 GRID2 HEPH HIPK2 HIVEP2 HS3ST3B1 ID2 IDH2 IGSF9B IQGAP1 ITGA5 ITGAV JMJD1C KAZN KLHDC10 KLHL4 KRT1 LAMA2 LAMB4 LARP1 LDB3 LFNG LSAMP MAOB MAP1A MARK2 MAST4 MBNL2 MEF2A MKI67 MMP15 MUC5B MYADML2 MYO10 MYO1C MYO9B MYRIP NAALAD2 NACC1 NCOA2 NDRG2 NEO1 NHSL2 NT5DC2 NXN OGT PAPPA PCDH7 PDE4C PDLIM4 PDXK PEAR1 PGF PHEX PLD1 PLOD2 PLXNA2 PLXNB1 PPEF1 PRPF39 PTPRA PTPRH PXDN RAB10 RAI14 RELT REV3L ROBO2 ROR1 RUNX1T1 SCUBE3 SECISBP2L SERPINI1 SFPQ SGCZ SHTN1 SLC11A2 SLC18A2 SLC24A3 SLC34A2 SLC35G1 SLC38A4 SLC5A7 SLC6A6 SLC9A1 SMAD4 SPAG9 SRSF2 ST3GAL5 ST6GALNAC3 STXBP5L TANC2 TAOK3 TASOR TECTB TENM3 TES THRB TLN2 TMED8 TOM1L2 TRIO TRPS1 TRPV6 UNC5C UNC5D USP11 USP54 VEGFA VPS13B WDFY3 XYLT1 ZBTB16 ZBTB20 ZEB2 ZFYVE28 ZNF638

Column: elife-110584-supp2.xlsx-DEG_Day_7-hgnc
Genes (293): ABCB8 ACTB ACVR2A ADGRF5 ADGRL3 AFDN AGRN AHNAK ANGPTL3 ANKRD11 ANKRD6 AOPEP ARHGAP21 ARHGAP29 ARHGEF17 ARHGEF4 ARID3B ARRDC3 ASIC2 ASTL ATP11B ATP2B4 ATP8B1 ATXN1 AUTS2 B3GALT1 B4GALT6 BAIAP2L1 BCAM BCAS3 BCHE BNC2 BRINP3 CACNA1D CACNA1I CADM1 CADM2 CARMIL1 CASZ1 CBLB CCSER1 CD207 CDC42BPA CDH4 CDK5RAP2 CGNL1 CHD4 CLCN3 CNTD1 COL10A1 COL11A1 COL15A1 COL1A1 COL1A2 COL5A3 COX7A2 CRAT CSMD3 CTNNA1 CYBRD1 DACH2 DACT2 DBN1 DCHS1 DEDD2 DENND1A DIAPH2 DIP2C DLG1 DLX3 DMD DNMT3A DRAXIN DSC1 DSCAML1 DSG2 DSP EBF1 EBF3 ECM1 EEIG1 EGFR EHBP1L1 ENTPD5 EPB41 EPB41L3 EPHA10 EPHB3 EPHB4 ERBB3 ERC2 ESRP2 ETV6 EYA1 EYA4 EZH1 FAM13B FAM20A FCRLA FHIP1A FILIP1L FKBP5 FLT1 FNBP1 FNBP1L FNBP4 FOS FOXD3 FOXQ1 FRYL FUT8 FYN FZD3 GIMAP4 GNAS GRB10 GRK4 HDAC7 HDLBP HEY1 HIF3A HMBOX1 HSD17B12 INPP5A IQCJ-SCHIP1 IQSEC1 ITPR3 ITSN1 JADE2 JARID2 JUND KALRN KCNC2 KCNMA1 KDM5B KDM6B KIF1B KIRREL1 KLF13 KLF5 KPNA6 KRT24 LBH LDHD LDLRAD3 LDLRAD4 LMCD1 LMO7 LOXHD1 LRIT3 LSP1 MACF1 MAGI1 MAML3 MAST3 MBNL1 MCF2L MID2 MIDEAS MLIP MRTFB MSI2 MYH1 MYH9 MYO1D MYO5B MYOF NBEAL1 NCAN NCK1 NCKAP5 NEBL NECTIN3 NEURL1 NFATC3 NMRK2 NRCAM NRP2 OTOF PARD3 PCDH1 PCF11 PCGF3 PCSK5 PDZRN3 PEX5L PFKFB1 PHACTR4 PHLDA1 PICALM PITPNM3 PITX1 PITX2 PLD4 PLEC PLEKHO2 PLS3 PLTP PLXNB2 PPFIBP2 PPP1R12B PPP1R13B PTK2 PTK7 PTPN3 PTPRF PTPRM PTPRQ PTPRS PTPRZ1 QKI R3HDM2 RAD54L2 RAI14 RAP1GAP2 RARG RBBP6 RBFOX3 RBPJ RGS13 RHBDL3 RIMS2 RNF13 RNF19A RNF19B ROBO1 RPTOR RRAS2 RTF2 S100P SASH1 SCN5A SCRIB SDK2 SEMA3E SEMA4B SENP1 SEZ6 SF3B1 SGCD SH3KBP1 SHANK1 SHF SIX1 SLC29A1 SLC39A7 SLC5A7 SLC5A8 SLC7A7 SLC7A9 SLCO2A1 SLIT1 SMURF2 SRGAP1 SRPK2 SRRM3 SRSF11 ST6GALNAC3 SULF1 SULF2 SVIL SYTL1 TAFA1 TANC2 TCF7L2 TES TET2 TGFB3 TIAM2 TLN1 TLN2 TMEM132C TMEM132E TNC TNFRSF11B TNFRSF1A TNRC6C TNS1 TPM1 TSC22D3 TSPAN9 UNC13B UPF2 USP53 WTAP YTHDC2 ZBTB16 ZBTB46 ZC3H7B ZCCHC24 ZMYND11 ZNF362 ZNF469
